Paper: PMC467107
Source: Rummagene, which extracts columns of genes from supplementary tables. Genes are given as human symbols even where the study used another organism, and not in the table's order.

Column: tvst-13-7-11_s005.pdf-0-Human
Genes (43): KMT2D, HCCS, FOXC1, GDF3, CEP290, IPO13, CRYAA, ALX1, B3GALNT2, DOCK6, FKTN, ERCC5, ABCB6, FREM2, ERCC1, FOXL2, FAM111A, FNBP4, COL4A1, FREM1, KIF11, FOXE3, C12orf57, GDF6, BMP7, FANCL, ATOH7, CRYBA4, GLI2, FRAS1, HMGB3, CSPP1, ERCC6, HMX1, BCOR, FKRP, GJA1, ALDH1A3, CHD7, HDAC6, BMP4, DAG1, CRPPA

Column: tvst-13-7-11_s005.pdf-0-Mouse
Genes (40): CNTRL, SLC7A4, CRYBA1, CAP2, AMN, COL4A1, BMP4, ATOX1, CHRNA3, CDH10, ATMIN, CRYBB2, CRYAA, AGPS, CPLANE2, ABI2, CRIM1, ADSL, B3GLCT, ADAM17, AMBN, ABHD11, ADAMTS9, COL4A2, CDKN2A, CASP6, CORO1A, ASXL1, BRD4, AREG, BMPER, ATF4, BMP7, CLDN12, CRYGA, B9D1, ALKBH1, ARHGAP35, CRYAB, CASP3
